Gene lists read by software from the paper's tables and supplementary files (Rummagene). Names were converted to human gene symbols, whatever the organism studied; row order is not kept.

Genes (27): ADORA1 CD70 CEBPB CXCL2 F3 FASLG FOS GPI IFNA14 IFNA2 IFNAR1 IL10 IL13RA1 IL17RB IL23R IL2RG IL6 INHBB IRF4 NAMPT NFATC3 NFX1 OSM PARP4 PTGS2 TNFSF15 VEGFA
Column: ijms-26-08581.nxml-Table_1-Gene

Genes (5): ADORA1 FOS GPI IL6 NFX1
Column: ijms-26-08581.nxml-Table_2-Gene

Paper: PMC12429838
